Source: Rummagene, which extracts columns of genes from supplementary tables. Genes are given as human symbols even where the study used another organism, and not in the table's order.

Genes (74): AKT1, AKT2, AKT3, ARID1A, B2M, BCL10, BIRC3, BRAF, BTK, CARD11, CD58, CD70, CD79A, CD79B, CIITA, CREBBP, DNMT3A, EP300, EZH2, FBXW7, GNA13, H1-2, H1-4, HDAC1, HDAC4, HDAC7, ID3, IDH1, IDH2, IKBKB, JAK1, JAK2, JAK3, KDM2B, KMT2C, KMT2D, KRAS, MALT1, MAP3K14, MAP3K7, MEF2B, MEF2C, MPL, MTOR, MYD88, NFKBIA, NOTCH1, NOTCH2, NRAS, PIK3CA, PIK3CD, PIK3CG, PIK3R1, PIK3R2, PRKCB, PTEN, PTPN1, S1PR2, SETD2, SGK1, SOCS1, SPEN, STAT3, STAT5A, STAT5B, STAT6, TCF3, TET2, TNFAIP3, TNFRSF11A, TNFRSF14, TRAF2, TRAF3, TRAF5
Column: 12920_2024_Article_1866.nxml-Table_1-Pathway

Genes (41): ACTB, ARID1A, B2M, BCL2, BCL6, BTG1, CARD11, CD58, CD70, CD79B, CIITA, CREBBP, DDX3X, EP300, ETV6, FAS, FOXO1, GNA13, H1-2, H1-4, IRF4, KLHL6, KMT2C, KMT2D, MEF2B, MYD88, NOTCH1, NOTCH2, PIM1, POU2F2, PRDM1, PTEN, SGK1, SOCS1, SPEN, STAT3, STAT6, TBL1XR1, TET2, TNFRSF14, TP53
Column: 12920_2024_Article_1866.nxml-Table_2-Gene; 12920_2024_1866_MOESM1_ESM.pdf-14-Unnamed_0

Genes (12): ACTB, BCL10, CCND2, COL4A2, FOXO1, IDH1, KLHL6, MTOR, PIK3CA, PTPN1, STAT5A, TNFRSF14
Column: 12920_2024_1866_MOESM1_ESM.pdf-0-Unnamed_0

Genes (12): AHR, BCL2, CCND3, CREBBP, GNA13, IDH2, KMT2C, MYC, PIK3CD, RHOA, STAT5B, TP53
Column: 12920_2024_1866_MOESM1_ESM.pdf-0-Unnamed_1

Genes (12): AKT1, BCL6, CD44, DDX3X, GNAI2, IKBKB, KMT2D, MYD88, PIK3CG, RHOH, STAT6, TRAF2
Column: 12920_2024_1866_MOESM1_ESM.pdf-0-Unnamed_2

Genes (12): ARID1A, BRAF, CD79A, ETV6, HDAC7, JAK1, MAP3K14, NOTCH2, PIM1, SGK1, TCF3, UNC5C
Column: 12920_2024_1866_MOESM1_ESM.pdf-0-Gene

Genes (11): ARNT, BRCA2, CD79B, EZH2, H1-2, JAK2, MAP3K7, NRAS, POU2F2, SOCS1, TET2
Column: 12920_2024_1866_MOESM1_ESM.pdf-0-Unnamed_5

Genes (11): ATM, BTG1, CDC50A, CDKN2A, FANCA, H1-4, JAK3, MEF2B, P4HA2, PRDM1, SPEN
Column: 12920_2024_1866_MOESM1_ESM.pdf-0-Unnamed_6

Genes (11): ATP2C2, BTK, CDKN2B, FAS, HMGB1, KDM2B, MEF2C, PAX5, PRKCB, SPIB, TNFAIP3
Column: 12920_2024_1866_MOESM1_ESM.pdf-0-Unnamed_7

Genes (11): B2M, CARD11, CIITA, FBXW7, ID3, KIT, MPL, PDGFRA, PTEN, STAT3, TNFRSF11A
Column: 12920_2024_1866_MOESM1_ESM.pdf-0-Unnamed_8

Genes (58): ACTB, ARID1A, ATP2C2, B2M, BCL10, BCL2, BCL6, BCR, BIRC3, BRCA2, BTG1, CARD11, CD58, CD70, CD79B, CIITA, CREBBP, DDX3X, EP300, ETV6, EZH2, FANCA, FAS, FBXW7, FOXO1, GNA13, H1-2, H1-4, IRF4, IRF8, JAK2, KDM2B, KLHL6, KMT2C, KMT2D, MEF2B, MTOR, MYC, MYD88, NFKBIA, NOTCH1, NOTCH2, PAX5, PIM1, POU2F2, PRDM1, PRKCB, PTEN, SGK1, SOCS1, SPEN, STAT3, STAT6, TBL1XR1, TET2, TNFAIP3, TNFRSF14, TP53
Column: 12920_2024_1866_MOESM1_ESM.pdf-1-Unnamed_0

Genes (56): AHR, AKT1, AKT2, AKT3, ARNT, ATM, BRAF, BTK, CCND2, CCND3, CD44, CD79A, CDC50A, CDKN2A, CDKN2B, COL4A2, DNMT3A, GNAI2, HDAC1, HDAC4, HDAC7, HMGB1, ID3, IDH1, IDH2, IKBKB, JAK1, JAK3, KIT, KRAS, MALT1, MAP3K14, MAP3K7, MEF2C, MPL, NRAS, P4HA2, PDGFRA, PIK3CA, PIK3CD, PIK3R1, PIK3R2, PTPN1, RHOA, RHOH, S1PR2, SETD2, SPIB, STAT5A, STAT5B, TBC1D10C, TCF3, TRAF2, TRAF3, TRAF5, UNC5C
Column: 12920_2024_1866_MOESM1_ESM.pdf-2-PIK3CG

Genes (8): BCL10, BTK, CARD11, CD79A, CD79B, MALT1, PRKCB, TCF3
Column: 12920_2024_1866_MOESM1_ESM.pdf-4-Unnamed_1

Genes (12): AKT2, AKT3, FBXW7, MTOR, PIK3CA, PIK3CD, PIK3CG, PIK3R1, PIK3R2, PTEN, SGK1, SPEN
Column: 12920_2024_1866_MOESM1_ESM.pdf-6-NOTCH2

Genes (8): JAK1, JAK2, JAK3, SGK1, SOCS1, STAT3, STAT5A, STAT6
Column: 12920_2024_1866_MOESM1_ESM.pdf-7-SGK1

Genes (9): ARID1A, BRAF, CREBBP, DNMT3A, EP300, EZH2, GNA13, NRAS, S1PR2
Column: 12920_2024_1866_MOESM1_ESM.pdf-9-MPL

Genes (8): H1-2, H1-4, HDAC1, HDAC4, HDAC7, IDH2, KDM2B, KMT2C
Column: 12920_2024_1866_MOESM1_ESM.pdf-10-HDAC1

Genes (6): KMT2C, KMT2D, MEF2B, MEF2C, SETD2, TET2
Column: 12920_2024_1866_MOESM1_ESM.pdf-11-KMT2C

Genes (5): B2M, CD58, CD70, CIITA, TET2
Column: 12920_2024_1866_MOESM1_ESM.pdf-12-TET2

Paper: PMC11015559
